Paper: PMC7866742
Source: Rummagene, which extracts columns of genes from supplementary tables. Genes are given as human symbols even where the study used another organism, and not in the table's order.

Column: 12885_2021_7846_MOESM1_ESM.docx-2-Gene_name
Caption: in the PAM clustering analysis, with cluster number K ranging from 2 to 5 (**Supplementary Fig. 1**)  Additional file 1: Supplementary Fig. 1. Survival curves for different number of molecular subtypes. Supplementary Fig. 2. The distribution of methylation sites. Supplementary Fig. 3. Boxplots of 10 methylation site biomarkers for LUSC-C1. Supplementary Fig. 4. Boxplots of 10 methylation site biomarkers for LUSC-C3. Supplementary Fig. 5. Boxplots of 9 gene expression and 1 methylation site biomarkers for LUAD-C1. Supplementary Fig. 6.The K-M survival curve for molecular subtypes and overall survival in different data set. (A) LUSC in training set. (B) LUAD in training set. (C) LUSC in test set. (D) LUAD in test set. Supplementary Table 1. Functional enrichment of differentially expressed genes and methylated genes related with overall survival for LUSC. Supplementary Table 2. Functional enrichment of differentially expressed genes and methylated genes related with overall survival for LUAD. Supplementary Table 3. The correlation of methylation sites and located genes. Supplementary Table 4. Functional enrichment of 9 biomarkers for LUAD-C1
Genes (9): DMTF1, ATAD3B, TRIM27, TMED4, NREP, CRTC3, GHSR, RPA2, RPL37A

Column: 12885_2021_Article_7846.nxml--Chr
Caption: training dataset which included 60% patients, univariate Wilcoxon test was firstly used, and 114, 18**2**  Biomarkers for prediction of LUAD and LUSC subtypes1ATAD3BC5orf13TRIM27RPA2DMTF1GHSRTMED42MRTO4; KIAA0090PCDHGA1; PCDHGA2; PCDHGA3; PCDHGA4; PCDHGA5; PCDHGA6; PCDHGA7; PCDHGA8; PCDHGB1; PCDHGB2; PCDHGB3; PCDHGB4; PCDHGB5RPL37ACRTC3PCDHB187TBC1D16
Genes (10): RPL37A, ATAD3B, GHSR, RPA2, TMED4, NREP, CRTC3, TBC1D16, TRIM27, DMTF1
